Paper: PMC6561945
Gene lists read by software from the paper's tables and supplementary files (Rummagene). Names were converted to human gene symbols, whatever the organism studied; row order is not kept.

Column: 41598_2019_Article_42784.nxml--Gene
Caption: After imiquimod treatment, CR versus NR differed in 57 DEGs (Table **4**)  DEG CR vs NR (post-treatment)S100A7CXCL9LAG3CCL5IL7RGNLYLCN2KLRC2CXCL13SPINK5CXCR4GZMBRUNX3HLA-GIL2RGCCR5KLRK1TNFRSF1BKLRD1HLA-ACCR7CSF2RBTXKSTAT4ITKIL18RAPCD48GZMAGZMKIL12RB2LCKINPP5DCXCR3CD27SMPD3TIGITCASP8NCR1ICAM2LTBRTNFRSF1ATLR7PTGS2CD63IRAK1KIR_Activating_Subgroup_2CTSGKIR3DL3GPIHRASTREM2MNX1USP9YTNFRSF11BCD1AFOXJ1CCL28
Genes (56): KLRK1 HLA-G SMPD3 ITK TNFRSF1A CD48 CXCL13 CSF2RB LCK NCR1 IL18RAP IL2RG IL12RB2 USP9Y CCL28 TIGIT GZMK TXK TREM2 KLRC2 STAT4 GZMA RUNX3 CXCR3 TNFRSF11B CD27 LAG3 HRAS KLRD1 TNFRSF1B FOXJ1 CCL5 CXCL9 IRAK1 CTSG CCR7 INPP5D SPINK5 LTBR S100A7 PTGS2 GPI CCR5 GZMB IL7R ICAM2 LCN2 CXCR4 CASP8 HLA-A KIR3DL3 MNX1 CD1A GNLY CD63 TLR7
